Source: Rummagene, which extracts columns of genes from supplementary tables. Genes are given as human symbols even where the study used another organism, and not in the table's order.

Genes (8): IL2, IL6, IL17A, IL4, IL17F, IL22, IL10, IL5
Column: fnins-15-635925.nxml--Unnamed_0
Caption: TNF-β, and IFN-γ are significantly elevated in ASD group subjects when compared to controls (**Table 2**)  Summary of peripheral blood plasma cytokine concentrations in children with ASD and healthy controlsIL-1βIL-2IL-4IL-5IL-6IL-8IL-10IL-12 p70IL-17AIL-17FIL-22TNF-αTNF-βIFN-γ

Paper: PMC7902875
